Paper: PMC5854443
Source: Rummagene, which extracts columns of genes from supplementary tables. Genes are given as human symbols even where the study used another organism, and not in the table's order.

Column: pgen.1007231.s012.xls-165_cancer_SSMcounts_SSMIDs_ESM-gene
Caption: **S5 Table**  HGMD SSM-prone genes based on normalized simulation.(XLS)  Click here for additional data file
Genes (165): ODAD1 NIPBL SPTB CYBB LAMA2 TCIRG1 COL1A1 REV3L COG8 CD40LG P3H1 HPS3 FANCD2 COL9A2 SOST VPS13B COG1 SPAST AQP3 TCTN1 LAMP2 CHM PKD2 GSDME CCM2 ENG PEX6 COL6A3 MLH1 AEBP1 GH2 TCOF1 PKP1 FLCN IL2RG SCN1A VCAN BRCA2 NEB NRP1 RFX5 THPO ESCO2 CEP290 MARVELD2 TSC2 EFTUD2 FANCG DSPP MSH6 FREM2 GH1 FGA NF1 XPA VPS33B DYM KDM5B EMX2 PALB2 PKD1 PMS2 MSTN L1CAM NHS GFM2 LEPR SF3B4 C1QB DLG3 CDH1 BMPR2 SUFU PLK4 DMP1 COG7 SPINK5 RP2 PHOX2A APC APOB SLC2A2 MTRFR KMT2D PLIN1 SLX4 GHR VMA21 NKX2-1 PDHX PCNT RPL11 EVC TTN UNC13D ATP7A EMD SPG11 BBS1 MSH2 LAMB3 AGL SMARCB1 KIF11 WNT8A GRN KRIT1 TTC8 CISD2 NF2 ANO6 BRCA1 MICU1 SPATA7 TDP2 COL6A2 DMD DVL3 CRYBA1 ENAM RB1 NFKB1 OPA1 HSPG2 IL7R SH3TC2 OSTM1 DDHD1 MTTP PTF1A ERF TRPM6 CAVIN1 LAMA1 NODAL CABP2 CREBBP OFD1 RPGR WDR45 FECH LRP2 XK CHD7 ALX1 CHSY1 PDCD10 ATM PHEX CUL3 RPS7 VPS13A ANKRD11 IGFBP7 NPHP3 PRKAR1A COL5A2 PTPRO SGCE BCOR DSG1 CYP27A1 EXT1 FAM20A COL11A1

Column: pgen.1007231.s014.xls-499genes_PTVintolerance_individ-Gene
Caption: Materials and Methods, **S7 Table**  499 predicted SSM-prone genes, PTV intolerance, and individual GO term associations.(XLS)  Click here for additional data file
Genes (499): TJP1 DZIP3 NCKAP1 KIF5B NFXL1 PIK3C2A FAF1 IPO5 HMGCR TRIM33 ZMYM4 PTK2 NCOA1 PTPRZ1 RPA1 FXR1 DNAH14 PTPRK XPNPEP1 ARIH1 SNAP91 UBR5 USO1 RNGTT KCTD3 CARF SCFD1 CHD1 FCHO2 REL JMJD1C SMARCC1 EDRF1 SPAG17 PCF11 PDCD4 EXOC2 KPNA4 SNX13 KNTC1 MAP4K3 VPS54 SLC30A6 PPP2R1B UTRN PTPN12 PATL1 EYA3 COL13A1 ZNF292 R3HDM2 DOCK9 FUBP1 ZNF280C API5 VPS39 PHIP COPB2 KIF15 AHCYL2 TCERG1 NUP153 USP9Y ZDHHC17 PABPC4 UBA6 INTS6 LIN9 OSBPL8 MKLN1 NBEA ADGRL2 WDR3 TTLL7 EVI5 DHX36 FIP1L1 IQGAP2 MGAT4A TM9SF2 HECTD1 PDCD6IP HDAC2 FRRS1 RAPGEF6 TRIM24 ROS1 GTF2I MPP3 CNKSR2 NAT10 KIF2C KPNA5 PIAS1 CACNA2D3 XPOT RTF1 SPAG9 CSTF3 DGKH PARP8 VPS41 NPAT ITGB1 ATP11B LRRC7 PKN2 GLS2 DOCK3 PALS1 SEMA6A CHL1 MBTD1 COP1 VPS50 ACE2 NBEAL1 DHX15 NAE1 ATRNL1 PTPN4 EML5 PDS5B UTP20 DHX9 GARNL3 DMXL2 PICALM PIK3CB DDX4 BLTP3B GOLGA1 PRPF40A EBF1 DMTF1 EZH1 WDHD1 TBC1D15 DAAM1 CAPRIN2 TEX10 MTF2 SLC4A10 PRKDC DGKI ANAPC4 ING3 SLC44A1 PSME4 ACSL5 NRDC ITGA1 UBR3 DMXL1 PIK3C2G NAV3 CDC14A PARP6 USP37 HSPA4L MAP4K5 RALGPS2 PLS1 MED1 COPB1 PDS5A CPD SBNO1 TXNRD1 DNAH8 DTNB HDAC3 RBL2 DNAH6 SENP2 SCAPER MAN1A2 EPB41L5 HSP90B1 KCNT2 ARHGAP12 TNIK CSDE1 PTPN3 EXOC6 ITSN2 ADGRB3 DDX18 MYCBP2 COG3 WWP1 ARMH3 DDX10 MCF2 ILF2 STXBP5 RADX EPS15 PPP3CB GMPS RFX4 MCTP1 ADAM23 RBM26 ZZZ3 CHEK1 IPO7 TRIP12 PRKCI ARNT CDC23 DDX52 GRB14 PAPOLG NCKAP1L PHTF2 FAM135A NUP58 CEP350 ELAPOR2 ADAMTS6 RPAP3 PAM SMC2 PPP4R3B WDR43 DOCK4 VAV2 LGR4 MSH3 KPNA6 PPP1R12B MED14 FBXO11 DNAH7 RAPGEF4 ABCF1 BIRC6 ARID4A STXBP3 ATP8B4 SEL1L EDEM3 PLXNC1 TM9SF3 SMARCA5 MYB MFN1 EIF2A KTN1 TAOK1 OXSR1 HIP1 TBC1D8B STRN3 CKAP5 EXOC6B TPP2 MAP3K5 RPS6KA5 PSMC2 SLC38A1 TLK1 PRTG IDE BTRC CEP78 HEATR5B PDE2A SMC4 TBC1D23 TTC17 ECPAS TNPO1 POLR2B MARK3 CLPX CCAR1 FIRRM ATF2 SENP6 EXOC1 MMS19 TPR ZFYVE16 DDX60 WDFY3 COL22A1 TNKS2 FRYL IPO11 COL24A1 GPAM RIF1 LRP1B RNF17 RXFP1 XPO1 TDRD9 ATAD2 USP24 PAPOLA ZC3H11D ACACA SCYL2 RAD17 PRMT5 COL21A1 RGS22 ATAD2B LARP4 POLK IGF2BP2 MARK1 XRN1 RFC1 AGTPBP1 GNL3 ARFGEF1 DOCK10 PTPRQ CHD9 DDX1 DCBLD2 ARR3 DNAJC10 MYO1B MAP3K2 MYO9A SLC15A2 CPNE5 AQR BTAF1 PTPN13 KDM7A SLC6A14 XPO7 ICE2 SNX1 WDR26 ATG2B TRPM7 WDR48 PAK1 STAG2 HIPK3 ADGRG2 HIF1A NSMAF ABLIM3 MTMR1 ABCF3 ANKRD17 FAM91A1 SMARCAD1 INTS3 ENPEP SEMA6D CACHD1 PLEKHA5 XRCC5 AP1G1 RBM25 SVEP1 EIF5B USP33 NRCAM CDC27 CNOT1 ATP8A1 REPS1 ANKIB1 FAP ALCAM AHCYL1 FERMT2 PTK2B CAND1 MAP4K2 CAPRIN1 STAG1 UVRAG JAKMIP2 PTBP2 ITGAV PRKACB PRPF19 PTPN22 CLASP2 FYN DPP8 DENND4A PPFIBP1 UBR2 MAP3K7 RABGAP1 PLD1 NUP133 HERC4 FUBP3 ARHGAP26 TMEM131 NXF1 HSPA4 PGM2L1 RRM1 KPNA1 MPP4 IARS1 CANX ALG9 WDR44 NUP160 CDC42BPA G3BP2 NUP54 KIF3A ULK2 FNDC3A CDC7 R3HDM1 ACTL6A PKHD1L1 CDC40 RYK ATP2B1 TAX1BP1 POLA1 L3MBTL3 STT3B TUT4 USP15 HERC5 TUT7 SLC26A7 CD109 PAN3 DHX29 PDXDC1 EPRS1 NEDD1 MTMR6 IVNS1ABP OSBPL9 DOP1A PCBP2 DLG2 NOC3L CUL2 MIA2 RB1CC1 ATP13A3 COL16A1 ABI3BP CSMD3 VWA3A MIGA1 TARS1 POLA2 SEC24A ENAH RABGAP1L MTREX IGF2BP1 HCFC2 ANAPC1 PSMC6 DIS3 BMP2K ARMC8 ATP6V1A DOCK11 INPP5F IFT88 ARHGEF12 ZC3H7A ANXA6 ENPP2 TRHDE HSPH1 PHTF1 IREB2 SMC5 PSMD1 TOP2B ZNF451 STAT4 RAP1GDS1 VPS8 ANKRD44 UTY POSTN ABCE1 YTHDC2 IL6ST STRBP FARSB SP100 MON2

Column: pgen.1007231.s016.xlsx-Sheet1-Gene
Caption: **S9 Table**  SSM-prone cancer genes with ESM browser links.(XLSX)  Click here for additional data file
Genes (17): FANCA ATM FANCD2 BRCA2 EXT1 WAS PMS2 NF2 BRCA1 TSC2 RB1 COL2A1 PRKAR1A NF1 MLH1 APC COL1A1

Column: pgen.1007231.s009.xls-HGMD_cancer_SSMcount_SSMID_ESMc-Gene
Caption: Fig 3A, **S2 Table**  HGMD SSM-prone genes.(XLS)  Click here for additional data file
Genes (85): RPGR OFD1 STXBP1 CD40LG MTM1 RPL11 MTTP LAMA2 PDCD10 COL7A1 OPA1 EFTUD2 DSPP NIPBL AGL COL6A2 CUL3 GH1 VPS33B DMD SPG11 RPS19 BBS1 PRKAR1A COL2A1 CYBB KRIT1 ATM EYA1 TTC8 FANCD2 HMBS FANCG CHD7 EMD NF1 NF2 WDR45 COL9A2 COL3A1 ATP2C1 NEB WAS ELN LAMP2 PMS2 COL4A5 DYSF COL17A1 VCAN SURF1 SPINK5 COL6A1 PAX6 TCIRG1 CHM VPS13B ATP7A BTK BRCA2 COL5A1 FECH SGCE L1CAM FANCA COL11A1 HPRT1 MLH1 UNC13D APC VPS13A COL1A1 PHEX EXT1 PKD2 RB1 EVC MSH2 HSPG2 TSC2 SPAST COL5A2 PKP1 ENG BRCA1
